Source: Rummagene, which extracts columns of genes from supplementary tables. Genes are given as human symbols even where the study used another organism, and not in the table's order.

Genes (13): CCN1, CHI3L1, CHRDL2, CXCL8, DUOX2, INHBA, MMP3, MMP7, PI3, PROK2, SAA1, SERPINB5, SLC6A14
Column: fimmu-10-02449.nxml--Induced_mRNAs_ID
Caption: the inflammatory environment. We observed large up-regulation of MMP3 (59.5 times), CXCL8 (40.1 times) (**Table 3**)  Top microRNAs and mRNAs deregulated in inflamed mucosaHMGCS2SLC26A2UGT2A3PITX2SLC51ABMP3B4GALNT2TIGD6DPP10SAGCA1UGT1A8PCK1MST1LDPP10-AS1

Genes (13): B4GALNT2, BMP3, CA1, DPP10, HMGCS2, PCK1, PITX2, SAG, SLC26A2, SLC51A, TIGD6, UGT1A8, UGT2A3
Column: fimmu-10-02449.nxml--Repressed_mRNAs_ID

Paper: PMC6879552
